Gene lists read by software from the paper's tables and supplementary files (Rummagene). Names were converted to human gene symbols, whatever the organism studied; row order is not kept.

Genes (866): AASS, ABHD17C, ABHD2, ABRACL, ACAA2, ACAT1, ACO2, ACP1, ACP6, ACSL3, ACTR2, ADAM9, ADAMTS9, ADD3, ADGRG1, ADGRV1, ADI1, ADIPOR1, ADSS2, AGR2, AHNAK, AHR, ALCAM, ALDH3A2, AMPH, ANG, ANKRD29, ANKS6, ANXA2, ANXA5, AP4S1, APH1A, ARAP2, AREG, ARFGAP3, ARFGEF3, ARHGAP26, ARHGAP42, ARHGAP5, ARLN, ARNT2, ARPC5, ASAH1, ASAP2, ASPH, ATOSA, ATP1B1, ATP5F1A, ATP5F1E, ATP5MC3, ATP5ME, ATP5PF, ATP6V1G1, ATP8A1, ATXN1, AZIN1, B4GALNT3, BACE2, BAG6, BAIAP2L1, BAZ1A, BAZ2A, BCAR1, BCAS1, BCAS2, BCL10, BCL9, BEND7, BID, BLOC1S4, BMI1, BMP7, BNIP3L, BOD1L1, BRD2, BROX, BTC, BTG1, BZW1, C11orf58, C12orf57, C17orf58, C1orf56, C22orf39, CA2, CACNA1H, CACNB4, CADPS2, CAMK2D, CAMK2N1, CAPN2, CAST, CAT, CCDC117, CCDC25, CCDC68, CCN1, CCNI, CCNO, CD163L1, CD302, CD63, CDC42EP3, CDK14, CEBPB, CEBPZ, CEBPZOS, CECR2, CEP15, CERS2, CERS4, CFL2, CGN, CHD3, CHD4, CHMP1B, CHPF, CIAO1, CIB1, CIBAR1, CIRSR, CITED2, CKAP4, CKB, CLN8, CLTC, CLU, CMTM6, CMTM8, CNN2, CNOT7, CNOT8, COA5, COIL, COL4A3, COL4A4, COMMD5, COMMD6, COPB1, COPB2, COPG1, CORO2A, COX14, COX4I1, COX5B, COX7A2, COX7A2L, COX7B, COX7C, COX8A, CP, CPE, CPLANE1, CPSF3, CRABP1, CREB3L2, CRIPT, CRYBG3, CRYL1, CSDE1, CSGALNACT1, CSNK1D, CSTB, CTBP1, CTDSP2, CTHRC1, CTNNBIP1, CTSB, CXADR, CXCL8, CYBRD1, DAZAP2, DBN1, DCAF7, DCBLD2, DCLK1, DCTN6, DCUN1D1, DDI2, DDX1, DDX17, DDX27, DDX42, DDX5, DENND11, DERA, DESI2, DGUOK, DHCR24, DHX15, DHX40, DNAJC12, DNAJC22, DNM3, DOCK4, DORIP1, DPM1, DPM3, DPY30, DPYD, DRAM1, DSP, DSTN, DTD2, DTWD1, DUSP4, DUSP6, DYNC1LI2, EAPP, EBPL, ECE1, ECHDC1, EDN1, EEF1A1, EEF1B2, EGFR, EGR1, EHF, EIF3L, EIF4A2, EIF5, EIPR1, ELF1, ELF5, ELL2, ENSA, EPAS1, EPB41L2, EPHB6, EPS8L2, ERBB2, ERBB3, ERGIC2, ERLEC1, ERRFI1, ETFA, ETS2, ETV5, EYA2, EYA4, FAAP20, FAM110C, FAM114A1, FAM162A, FAM177A1, FAM20C, FAM89A, FBXO25, FBXO32, FBXO33, FDFT1, FDX1, FEZ2, FGD6, FGF13, FIBCD1, FKBP3, FLII, FLVCR2, FMC1, FN1, FNBP1L, FNTA, FOXA1, FOXD1, FOXO1, FOXP4, FRAS1, FTSJ3, FURIN, FXR1, FXYD3, FYRD1, GABARAPL2, GALNT1, GALNT12, GAPDH, GAREM1, GBX2, GCC2, GCNT1, GEMIN2, GJB2, GNB5, GNG5, GNL3, GOLGA7, GOLGB1, GOLM1, GPC6, GPR37, GPX4, GRB10, GRB7, GRHL1, GRSF1, GSN, GSR, GTF2B, GTF2E2, GUCY1A1, GYG1, H3-3A, HDLBP, HEATR5A, HEBP2, HECTD1, HERPUD1, HES1, HIF1A, HIGD1A, HMGA2, HNMT, HNRNPDL, HOMER1, HOMER3, HOOK3, HOXB7, HOXC9, HS3ST5, HSBP1, HSBP1L1, HSD17B11, HSPA1B, HSPA8, HSPH1, IAH1, ID2, IDH1, IER5L, IFNGR2, IFT20, IGF2BP2, IKBIP, IL20RA, INAVA, INSIG1, INTS10, IRF2BP2, IRX2, ISCA1, ITGAV, ITGB1BP1, ITGB6, ITM2B, ITPRIPL2, JADE1, JAG1, KARS1, KCND3, KCNMB4, KDM5A, KDM5B, KHDRBS3, KIAA0825, KIAA1191, KIDINS220, KIF13B, KLF3, KLF5, KLHL2, KLHL28, KLHL36, KLHL5, KPNA3, KRAS, KRR1, KRT81, L3MBTL3, LARP6, LASP1, LDHB, LEPROTL1, LFNG, LGALS3, LIMCH1, LIMS1, LITAF, LMAN1, LMO4, LMO7, LONP2, LOX, LRATD2, LRIF1, LRP10, LRP12, LRP1B, LRRC75A, LSM1, LYN, LYPD1, LYSMD3, MAGED1, MAGEF1, MALL, MAP1B, MAP1LC3B, MAP3K13, MAP3K5, MAP7, MAP9, MARCHF9, MARCKS, MARF1, MBIP, MBOAT2, MBP, MCFD2, MCL1, MCRIP1, MCTP1, MDGA2, MDK, MED10, MED4, MEF2C, MEIS2, MESD, METTL23, MEX3A, MFHAS1, MFSD6, MGAT4A, MGST1, MIA2, MIA3, MID1, MIDN, MIS18BP1, MITD1, MLF2, MLLT6, MOB1A, MORF4L1, MPHOSPH8, MPLKIP, MRPL30, MRPL33, MRPL51, MRPL57, MRPS21, MRPS6, MSH6, MSMB, MSMO1, MT2A, MTHFD2L, MTLN, MTURN, MUC5B, MUCL1, MXD1, MXI1, MYO10, NAB2, NAP1L1, NARF, NAV2, NBPF19, NCF2, NDRG1, NDUFA11, NDUFA5, NDUFB5, NDUFS5, NDUFV2, NEDD9, NET1, NFIA, NGRN, NICOL1, NIPSNAP2, NKX2-8, NOL10, NONO, NOTCH3, NOVA1, NPAS2, NQO1, NR2F1, NR2F2, NRAS, NSD3, NT5DC2, NUDT9, OCIAD1, OCIAD2, ODF2L, OLFM2, ONECUT2, OPN3, ORAI3, OSBPL8, OST4, OTULINL, PABPC1, PAFAH1B2, PAIP2, PAK1, PAPSS1, PARM1, PAX9, PCBP2, PCDHB2, PCM1, PCMTD1, PDE4DIP, PDE9A, PDIA6, PDXK, PEG10, PERP, PET100, PEX11B, PGD, PGM1, PGM2, PGRMC2, PHLDA1, PHLDA2, PIAS3, PID1, PIGF, PIN4, PKM, PLA2G12A, PLEKHA3, PLEKHF2, PLEKHH2, PLEKHS1, PLOD2, PLPP5, PMEPA1, PMP22, PNKD, PNPLA2, PNRC1, POLD4, POLE4, POLR2L, POLR3GL, PON2, PPARG, PPP1CB, PPP2CB, PPP2R2A, PPP2R3C, PRDX6, PRICKLE1, PRICKLE2, PRKAA1, PRKAR1A, PRKAR2A, PRKCA, PRKD1, PRKG1, PRMT2, PRPF40A, PRR15, PRRC2C, PRSS16, PSMB4, PSMD6, PTGFRN, PTGR1, PTPN12, PTPRE, PTPRN2, PTRHD1, PTTG1IP, PWWP3A, PXDN, PXN, PYURF, QSOX1, RAB11B, RAB11FIP1, RAB25, RAB27B, RAB29, RAB31, RAB32, RAB4A, RAB5A, RAE1, RBCK1, RBM47, RDH10, REST, REXO2, RFC1, RGL1, RGS10, RHOQ, RILPL2, RIOK3, RIPK4, RNASE4, RNASEH1, RNASEH2B, RND1, RND3, RNF145, RNF170, RNF19A, RNFT1, ROBO1, ROCK2, RPL15, RPL22, RPL23, RPL23A, RPL24, RPL27A, RPL30, RPL31, RPL34, RPL36, RPL37, RPL37A, RPL38, RPL41, RPL9, RPLP2, RPS12, RPS17, RPS21, RPS28, RPS7, RRAGD, RRBP1, RUNX1, RXYLT1, S100A10, S100A2, S100P, SAFB2, SAP18, SARAF, SASH1, SAT1, SATB1, SBK1, SCFD1, SCN1B, SCOC, SCP2, SDC1, SDCBP, SDHAF2, SDHD, SDK2, SEC11C, SEC14L1, SEC23A, SEC61B, SEC61G, SELENBP1, SELENOF, SELENOH, SEMA4B, SEPTIN10, SERINC1, SERINC3, SF3B6, SGCE, SGMS1, SGMS2, SH2D4A, SH3BGRL, SH3BP4, SH3YL1, SHMT2, SIKE1, SINHCAF, SLAIN2, SLC27A2, SLC37A1, SLC39A7, SLC49A4, SLC6A6, SLC6A8, SLF1, SLFN5, SLITRK6, SLPI, SLU7, SMAD3, SMARCA5, SMCO4, SMDT1, SMIM10L1, SMIM14, SMIM19, SMIM20, SMIM31, SNAP29, SNRPE, SNX27, SNX3, SNX6, SNX7, SOCS2, SORBS3, SOWAHC, SOX11, SOX4, SOX9, SPATA13, SPATS2L, SPECC1, SPRING1, SPRY4, SPTBN1, SPTBN2, SPTSSA, SRP54, SRRM1, SSR1, ST13, STAU1, STK38L, STRAP, STRN3, SUB1, SUCLA2, SUGT1, SULF2, SUMO1, SUMO3, SUPT4H1, SVIP, SWAP70, SYNJ2BP, TAF11, TARS1, TBC1D16, TBC1D30, TCF25, TERF2IP, TES, TFDP2, TFF3, TFG, TGFB1, THOC7, THUMPD3, TIMM13, TLE1, TLE5, TLNRD1, TM2D2, TMA7, TMBIM6, TMCO1, TMEM123, TMEM178B, TMEM18, TMEM230, TMEM258, TMEM263, TMEM33, TMEM50A, TMEM59, TMEM9, TMSB10, TNFAIP1, TNFRSF1A, TNFRSF21, TNS2, TNS3, TOGARAM1, TOMM20, TOP2B, TOX4, TPM2, TPT1, TRAF4, TRAM1, TRAPPC12, TRAPPC2B, TRAPPC6B, TRIM27, TRIP10, TSC22D1, TSHZ3, TSPAN12, TSPAN3, TSPAN5, TSPAN8, TSTD1, TTC32, TUSC3, TUT7, TWF2, TXNDC5, TXNDC9, TYW3, UBALD2, UBE2B, UBE2E2, UBE2E3, UBE2K, UBE2L3, UBE2Q1, UBE2V1, UBL5, UBXN4, UBXN6, UCHL3, UGDH, UGT2B15, ULBP2, UPP1, UQCC5, UQCR10, UQCR11, UQCRB, UQCRH, UQCRQ, USP22, USP46, UTP3, UTRN, VASP, VEGFA, VEGFB, VEZF1, VOPP1, VPS35L, VPS72, WBP11, WLS, WNT4, WSB2, WWTR1, XKR6, YBEY, YBX3, YES1, YIPF4, YIPF5, YPEL3, YPEL5, YTHDC1, YTHDF1, YTHDF2, YWHAQ, YWHAZ, ZBED11, ZFP36L1, ZNF217, ZNF219, ZNF226, ZNF229, ZNF24, ZNF281, ZNF512B, ZNF552, ZNF585A, ZNF625, ZNF703, ZNF704, ZNF749, ZNF827
Column: 13073_2024_1407_MOESM9_ESM.xlsx-RT_Expression_Features-gene

Genes (137): AASS, ABHD17C, ADAM9, ADI1, ALCAM, AMPH, ANKS6, AP4S1, ARHGAP5, ARNT2, ASAH1, ASAP2, ATP1B1, ATP8A1, BACE2, BAZ1A, BCAS1, BMP7, BNIP3L, CA2, CACNB4, CAMK2D, CFL2, CLN8, CPSF3, CSTB, CXCL8, CYBRD1, DCLK1, DCTN6, DDX1, DHX15, DORIP1, DTD2, DUSP4, EAPP, ECHDC1, EGFR, EHF, EPB41L2, EYA2, EYA4, FAM110C, FBXO33, FN1, FOXA1, GALNT12, GAPDH, GEMIN2, GJB2, GPR37, GRHL1, GSR, GTF2E2, HEATR5A, HECTD1, HMGA2, HNMT, HOOK3, HSD17B11, ID2, IL20RA, ITGB1BP1, KARS1, KCND3, KCNMB4, KIDINS220, KLF3, KLHL5, LARP6, LSM1, LYPD1, MALL, MAP9, MBIP, MBOAT2, MDGA2, MFSD6, MIS18BP1, NKX2-8, NOL10, NOVA1, NPAS2, PAK1, PCM1, PGM2, PLEKHH2, PLPP5, PPARG, PPP2R3C, PRICKLE2, PRKCA, RAB11FIP1, RHOQ, RIPK4, RNASEH1, RNF170, RRAGD, SARAF, SCFD1, SDC1, SEC61G, SEMA4B, SF3B6, SGMS2, SH2D4A, SLAIN2, SMIM14, SNX6, SOCS2, SOWAHC, SOX9, SPATS2L, SPTSSA, SRP54, STRN3, SUGT1, SWAP70, TERF2IP, TES, TFF3, TM2D2, TMEM178B, TMEM18, TMEM230, TOX4, TRAPPC12, TRAPPC6B, TSPAN5, UBE2E2, UGDH, USP46, UTRN, VEZF1, VOPP1, YWHAQ, ZNF24
Column: 13073_2024_1407_MOESM12_ESM.xlsx-hecs_df-genes

Paper: PMC11572372 (part 5 of 5)
